Paper: PMC13733021
Source: Rummagene, which extracts columns of genes from supplementary tables. Genes are given as human symbols even where the study used another organism, and not in the table's order.

Column: 12711_2026_1103_MOESM2_ESM.docx-3-Gene_symbol
Genes (15): PCK1, GNPTAB, CHPT1, MYBPC1, RBM38, DRAM1, SYCP3, PMEPA1, WASHC3, PARP12, RAE1, SPO11, TBXAS1, SPIC, BMP7
